Source: Rummagene, which extracts columns of genes from supplementary tables. Genes are given as human symbols even where the study used another organism, and not in the table's order.

Genes (107): AIFM3, ALDOB, ALOX5, APOL2, ATP5MK, BHLHE40, C1orf162, C2, CAPN13, CCL18, CCL19, CCL3L3, CCL4, CCR7, CD19, CD37, CD52, CDHR1, CHI3L1, CHRDL2, CIITA, CLEC7A, COX6A1, CPSF4, CXCL10, CXCL2, CXCL9, CXCR3, CXCR5, DKC1, DMBT1, DUOX2, EPS8L2, EVI5, FAM151A, FCGR3A, FCN1, FDCSP, GBP5, GIMAP6, GSTA3, HCST, HLA-DMA, HLA-DPA1, HLA-DQB1, HLA-DRA, HLA-DRB1, HLA-DRB3, HLA-DRB4, HLA-DRB5, IDO1, IKZF3, IL4I1, ISG20, ISLR, ITIH5, KLHL14, KLHL3, KRT6B, LAMC2, LCN2, LILRB2, LILRB3, LTB, LYPD5, MADCAM1, MMP7, MMP9, MUC1, MYO1F, MYOM1, NCF1, NOS2, PDZK1IP1, PECAM1, PI3, PLAAT4, PRSS22, PSME2, PTGDS, RASGRP2, RBM20, REG1A, REG1B, REG4, RGCC, RPS29, S100A8, S100A9, S100P, SAA1, SAA2, SERPING1, SIRPG, SLC25A23, SPNS2, STING1, SYNE1, TFF1, TFF2, TNFRSF10C, TNFRSF6B, TREM1, TSLIG3C, VWF, WDFY4, WIPI1
Column: 41598_2023_36833_MOESM9_ESM.xls-UC_WGCNA_module_genes-SPINK4
Caption: Supplementary Information 9

Genes (222): ABCB5, ADAM19, ADCY4, ALDOB, ALG10, ALKAL2, ANAPC5, AP1G2, APOL2, AQP1, ARHGAP25, ARSA, ASAH2, ASS1, ATF3, ATP9A, BATF2, BPIFA3, C1orf162, C1orf226, C2, CA1, CACNB1, CAPN13, CCL18, CCL3, CCL3L3, CD163, CD19, CD74, CD82, CDCP1, CFP, CHI3L1, CHRNA7, CHST5, CIITA, COL12A1, COL1A1, COL3A1, CRX, CRYBA2, CSF2, CSF2RB, CXCL1, CXCL10, CXCL2, CXCL9, DCT, DEFA5, DEFA6, DUOX2, E2F4, EBF3, EBI3, EDN3, EEF1B2, EFNA1, EIF1, ENG, FAM162B, FAM3B, FBXO6, FCGR3A, FCN1, FEZF2, FGR, FPR1, FRMD7, GAL3ST1, GALP, GBP2, GBP4, GBP5, GCGR, GIMAP1, GIMAP4, GIMAP5, GIMAP6, GIMAP7, GPR132, GPX2, GSDMB, GZMB, H2AC25, HBB, HEPACAM2, HK3, HKDC1, HLA-DMA, HLA-DPA1, HLA-DPB1, HSD11B1, HSP90B1, HSPB2, ID1, IDO1, IFITM1, IFT54, IKZF3, IL15RA, IL18BP, IL31RA, IL3RA, IL4I1, IRF1, ISG20, KCTD20, KRTAP4-3, LAMC2, LILRB2, LILRB3, LRG1, LRIT1, LST1, LZTS1, MADCAM1, MANF, MAPKAPK2, MEI1, MMP1, MMP12, MMP25, MMP9, MORN1, MUC1, NAA16, NCF1, NCF2, NEDD4L, NOS2, OGDHL, OLA1, OSM, OTUD3, PARP9, PDE6G, PDZK1IP1, PECAM1, PIK3C2B, PIP4K2A, PLA2G2A, PLAAT4, PLD3, PLEKHG5, PMEPA1, POMC, POU2F2, PRLR, PRSS1, PSME2, PTAFR, PTGDS, PTPN1, PTPN6, PYY, RAD52, RBM27, REG1A, REG1B, REG3A, REG3G, REG4, RHBDF2, RND1, ROBO4, RPL10A, RPS17, S100A12, S100A8, S100A9, S1PR4, SAA1, SAA2, SAP130, SEC24D, SEMA4G, SFMBT1, SFXN3, SHH, SIGLEC5, SIRPG, SLAMF7, SLAMF8, SLC15A3, SLC16A6, SLC30A9, SMIM23, SPINK4, SPN, SPPL2A, ST6GALNAC6, STARD8, STAT1, STING1, TBC1D2, TBX4, TEKTL1, TGFBR2, THAP6, THRB, TLR2, TMC6, TMCO5A, TMEM88, TNFRSF10C, TNFRSF6B, TP53AIP1, TREM1, TREM2, TYMP, UBE2D1, VAPA, VASH1, VPS26B, VWF, XPO7, ZBP1, ZBTB40, ZG16, ZNF320, ZNF623
Column: 41598_2023_36833_MOESM6_ESM.xls-CD_WGCNA_module_genes-DMBT1
Caption: Supplementary Information 6

Genes (1191): ABCC4, ABHD2, ABHD4, ABL1, ABTB2, ACBD3, ACKR3, ACOT7, ACP6, ACSL5, ACSL6, ACTN1, ACTR3, ADAM19, ADAM28, ADAMDEC1, ADAR, ADCY1, ADGRE1, ADGRE2, ADGRG2, ADM, ADORA2A, ADPGK, AHCYL1, AIM2, AKR1B10, AKR1C4, ALAS1, ALDH8A1, ALPL, AMIGO3, AMPD3, AMPH, ANAPC15, ANK2, ANKHD1, AOAH, AOC1, AOPEP, AP1G2, AP5S1, APBA2, APBB2, APEX2, APLP2, APOBEC3B, APOBEC3C, APOBEC3G, APOL1, APOL3, APOL6, AR, ARAP2, AREL1, ARHGAP15, ARHGAP25, ARHGAP45, ARHGEF18, ARID3B, ARL4D, ARPC5L, ARRB2, ASAP1, ASAP3, ASCC3, ASGR1, ASPM, ASS1, ASXL3, ATF5, ATF7IP2, ATOSB, ATOX1, ATP6V0B, ATP8B4, ATRX, AURKA, AURKB, AUTS2, BAIAP2, BANK1, BATF, BCAT1, BCKDK, BCL11A, BCL11B, BCL2A1, BFSP2, BHMT2, BID, BIK, BIN2, BIRC3, BLK, BMAL2, BMERB1, BMP2K, BMP4, BORA, BPTF, BRCA2, BRD2, BRINP3, BST1, BTC, BTK, BTN2A2, BUB1, BUB1B, C11orf21, C17orf75, C1GALT1, C21orf91, C2CD2L, C7, CA12, CA2, CADM3, CALCOCO1, CAMTA1, CAND2, CAPZA1, CARD8, CARTPT, CASC3, CASP1, CASP10, CASP4, CASP8, CBFA2T3, CBS, CCDC170, CCDC88C, CCL13, CCL18, CCL19, CCL21, CCL5, CCL7, CCN4, CCNA2, CCNB1, CCNB2, CCND2, CCNE1, CCNE2, CCR1, CCR2, CCR5, CCR6, CCR7, CD160, CD180, CD19, CD1C, CD1D, CD2, CD200, CD22, CD226, CD24, CD244, CD247, CD27, CD28, CD300A, CD300C, CD38, CD3D, CD3E, CD3G, CD40, CD47, CD48, CD52, CD53, CD6, CD69, CD7, CD72, CD79A, CD79B, CD82, CD8A, CD8B, CD96, CDC20, CDC45, CDC5L, CDCA4, CDCP1, CDH11, CDK1, CDK5R1, CDKN3, CEACAM21, CEBPD, CENPA, CENPE, CENPM, CENPU, CEP55, CEP68, CFB, CFD, CFP, CHEK1, CHFR, CHGB, CHM, CHMP7, CHN1, CHST11, CIDEB, CIITA, CKAP2, CKB, CKLF, CKS2, CLEC10A, CLEC2D, CLEC4A, CLIC1, CLIC3, CLK1, CLPB, CLTCL1, CLUL1, CMC2, CMTM6, CNDP2, CNKSR1, CNN2, CNPY3, COBL, COG8, COL15A1, COLEC12, CORO1A, CORO2B, COTL1, CPB1, CPD, CPEB1, CR1, CR2, CRELD2, CRIM1, CRLF1, CRLF3, CRTAM, CRY2, CRYBA1, CSF2RA, CSK, CSPG4, CSPP1, CST1, CST2, CST4, CST7, CSTA, CSTF2, CSTF3, CTDSPL, CTSC, CTSS, CTSW, CTTN, CXADR, CXCL10, CXCL11, CXCL13, CXCL6, CXCL9, CXCR3, CXCR4, CXCR5, CXCR6, CYB5R3, CYB5R4, CYBC1, CYFIP2, CYP7B1, CYTIP, DAZL, DCLRE1B, DCN, DCP2, DDIT3, DDIT4, DDR2, DDX24, DEF6, DENND1A, DENND1C, DENND2D, DENND4B, DESI1, DEXI, DGKA, DHRS9, DIAPH2, DIP2C, DLC1, DLG5, DLGAP5, DLST, DNAJC15, DNAL4, DNM1, DNMT1, DOCK9, DOK3, DPP3, DRAM1, DRAP1, DRC9, DTL, DUOX2, DVL1, DYNC1I1, DYNC1LI2, DYNC2I1, DYNLT1, DYRK4, E2F8, EAF2, ECE1, ECHDC2, ECT2, EDEM3, EEA1, EEIG1, EFEMP1, EFHD2, EFNB2, EFS, EGFR, EHBP1, EHD3, EIF3E, ELOVL2, EML4, ENDOD1, EPB41L3, ERI3, EVI2B, EXT1, EZH2, F5, F7, FAM107A, FAM131A, FAM174C, FAM53B, FANCI, FAS, FASLG, FASTKD1, FBLN5, FBN2, FBXL7, FBXW7, FCER1G, FCGR1A, FCGR2A, FCGR2C, FCMR, FCN1, FCRL2, FEN1, FER, FERRY3, FGD2, FGL1, FGR, FKBP11, FKBP1A, FLT3, FLVCR2, FMO1, FNBP1L, FOXC1, FOXH1, FOXM1, FXYD1, FZD10, GABRA6, GALNT1, GALNT10, GALNT3, GAP43, GAREM1, GARRE1, GAS1, GATA3, GATAD1, GATC, GBP1, GEM, GFRA2, GGH, GGT1, GINS1, GINS2, GJA4, GJA9, GMFG, GMIP, GMPR, GNA15, GNAZ, GNG5, GNLY, GOLT1B, GPR171, GPR18, GPR20, GPR65, GPRC5C, GPSM3, GPX3, GRAMD1B, GREM1, GRK3, GRK5, GRK6, GSS, GSTM1, GSTM2, GSTO1, GTF2IRD1, GTF3C2, GTPBP2, GULP1, GYPC, GZMA, GZMB, GZMH, GZMK, H1-0, H2AC25, H2AX, H4C11, HBEGF, HCK, HCRTR2, HIF3A, HIP1, HK3, HLA-B, HLA-C, HLA-DOA, HLA-DOB, HLA-DQB2, HLA-DRB4, HLA-F, HLA-G, HMGB3, HMMR, HOPX, HOXC10, HOXC4, HPS5, HPSE, HS3ST2, HSD17B8, HSPA1A, HSPB6, HSPB8, HTRA1, ICAM2, ICAM3, ICOS, ID4, IDH2, IDO1, IFI27, IFI35, IFNAR2, IFNG, IGF2BP3, IGFBP2, IGFBP5, IGFBP6, IGFLR1, IGH, IGK, IGLL5, IGSF6, IKZF1, IL15, IL15RA, IL16, IL21R, IL27RA, IL2RA, IL2RB, IL2RG, IL32, IL6ST, IL7, IL7R, IMPA2, IMPDH1, IPCEF1, IRAG2, IRF4, IRF7, IRF9, IRS1, IRS2, ISG15, ISG20, ITFG2, ITGA10, ITGA4, ITGA7, ITGAL, ITGB7, ITK, ITM2C, JAK2, JAM3, JCHAIN, JPT1, KCNAB1, KCND2, KCNE4, KCNJ2, KCNK1, KCNK3, KCNN4, KCTD5, KDM8, KHDRBS3, KIF11, KIF14, KIF15, KIF17, KIF18A, KIF18B, KIF20A, KIF20B, KIF23, KIF2C, KIF4A, KLF7, KLHL21, KLHL26, KLRB1, KLRC1, KLRC4-KLRK1, KLRF1, KLRG1, KMO, KMT2A, KNTC1, KYNU, LAG3, LAIR2, LAMC1, LAMP3, LAMP5, LAP3, LARP4B, LAT, LAX1, LBR, LCK, LCP1, LCP2, LDOC1, LEF1, LGALS2, LGALS3, LHFPL6, LILRA2, LILRA4, LILRB1, LILRB2, LIMD2, LLGL2, LOC102724200, LRP1B, LRRC15, LRRC49, LRRFIP2, LST1, LTB, LTBP4, LTF, LY6E, LY9, LY96, LYN, LYPLA1, LYPLA2, LYVE1, LYZ, MAB21L2, MACROD1, MACROH2A2, MAD2L1, MAGED4, MANF, MAP1A, MAP1B, MAP4K1, MAP7, MAP7D3, MAPK10, MAPK13, MARCKSL1, MARK1, MAST1, MAST4, MBOAT2, MC3R, MCF2L, MCM2, MCM5, MCTP1, MCUB, MECOM, MED13L, MELK, MFAP4, MGAT4A, MGP, MICB, MID1IP1, MINAR1, MKI67, MKNK1, MMP13, MMP3, MMP9, MNAT1, MNDA, MNT, MOB1A, MORC4, MOXD1, MPDZ, MPHOSPH9, MPST, MR1, MREG, MRPL15, MRPL17, MRPL35, MS4A1, MSL3, MSX2, MTAP, MTCH2, MTUS1, MVP, MX2, MXRA7, MYB, MYBL1, MYCL, MYO1F, MYO5C, MYO6, MYO7A, MYO9A, MZB1, N4BP1, NAALAD2, NACA, NAIP, NAT1, NAV2, NBEAL2, NBN, NCAM2, NCAPD2, NCAPG, NCAPG2, NCAPH, NCF4, NCOR2, NCR3, NDC80, NDEL1, NDP, NDUFA9, NEBL, NEK1, NEK2, NELL2, NFE2L1, NFE2L3, NFKBIE, NID1, NIPA2, NKG7, NLGN4X, NLRP3, NME8, NMI, NMU, NOD2, NOP10, NPC1, NPEPPS, NPR1, NPR2, NR1D1, NRAS, NRTN, NSUN5, NUCB2, NUCKS1, NUP210, NUP62, NUSAP1, OAS3, OASL, OLR1, OSBPL3, OSTF1, OXSR1, P2RX5, P2RY10, P2RY13, P2RY6, PABPC1, PALM, PAPSS2, PARM1, PARP11, PARP12, PBK, PBX1, PCBP2, PCDH9, PCDHB6, PCLAF, PCNX1, PCOLCE2, PCSK7, PDCD1LG2, PDK1, PEBP1, PEG3, PELI2, PELO, PF4V1, PFN1, PFN2, PGAM1, PGF, PHF20, PIGZ, PIK3CD, PIK3CG, PILRA, PIM2, PIMREG, PINK1, PITPNM1, PITX1, PKIG, PLA1A, PLA2G2D, PLA2G7, PLA2R1, PLAAT4, PLAC8, PLEK, PLEKHB1, PLEKHB2, PLEKHO1, PLGRKT, PLIN2, PLIN3, PLK4, PLPP3, PLPPR4, PLSCR4, PLXNC1, PML, PMP22, PNOC, PNPLA2, PNPLA4, PNRC1, POLB, POLR2C, POPDC2, POU6F1, PPIG, PPP1CA, PPP1R16B, PPP1R3C, PPP2R5D, PPP4C, PPP4R4, PRC1, PRDM1, PRF1, PRIM1, PRKCB, PRKCH, PRKCQ, PRKCZ, PROS1, PROSER1, PSD4, PSMA3, PSMB10, PSMB2, PSMB8, PSMB9, PSMD14, PSME1, PSRC1, PSTPIP1, PTDSS1, PTH1R, PTK2, PTP4A3, PTPN1, PTPN3, PTPN6, PTPN7, PTPRC, PTPRCAP, PTPRE, PTPRG, PTTG1, PVALB, PVRIG, PXDC1, PXMP2, QPCT, QTRT1, RAB11FIP1, RAB11FIP5, RAB27A, RAB33A, RAB5IF, RAC2, RALA, RALBP1, RALGPS2, RANBP2, RAP1GDS1, RAPGEF3, RARRES2, RASGRP1, RASGRP2, RASSF2, RASSF4, RASSF7, RASSF9, RBCK1, RBM38, RBM47, RER1, RESF1, RETREG1, RGCC, RGPD3, RGS19, RGS3, RGS4, RHBDF1, RHBDF2, RHOBTB3, RHOF, RHOG, RHOH, RIPOR2, RNF19B, RNF44, RPL11, RPL30, RPL41, RPL5, RPL9, RPN2, RPS23, RPS6KA1, RPS6KA2, RPS9, RRM2, RTL8A, RTN1, RTN4, RTP4, RUBCNL, RUFY3, RUNX3, RUSC2, S100A11, S100A8, S100A9, S1PR4, SAMD9, SAMSN1, SAP18, SASH3, SCAMP5, SDC1, SDF2L1, SEC63, SECTM1, SEL1L3, SELL, SEMA3E, SEMA4A, SEMA4D, SERPINA1, SERPINA5, SETDB1, SETX, SF3B2, SFRP1, SFT2D2, SFXN1, SGCE, SH2B3, SH2D1A, SH2D2A, SH2D3A, SH3BGRL3, SH3BP5, SHCBP1, SHOX2, SIDT1, SIGLEC7, SIK3, SIM2, SINHCAF, SIRPG, SIRT7, SIT1, SIX2, SIX3, SKA1, SKAP1, SLAMF1, SLAMF7, SLAMF8, SLC12A7, SLC12A8, SLC15A2, SLC17A7, SLC1A1, SLC22A3, SLC22A5, SLC24A3, SLC25A36, SLC2A6, SLC31A1, SLC35B1, SLC35F2, SLC37A4, SLC38A12, SLC47A1, SLC6A3, SLC7A8, SMARCC2, SMARCD3, SMC5, SMCO4, SMPD2, SMPDL3B, SMTN, SNED1, SNTA1, SNTG2, SNX11, SOBP, SON, SORCS3, SORL1, SOX13, SOX5, SP110, SP140L, SPAG4, SPAG5, SPARCL1, SPATA6, SPATS2, SPC25, SPCS3, SPEN, SPI1, SPIB, SPINT2, SPOCK1, SPOCK2, SPP1, SPRY1, SPSB1, SQSTM1, SREBF1, SRGN, SRR, SSR1, SSR4, ST6GAL1, ST8SIA1, ST8SIA4, STAG3, STAP1, STAR, STARD5, STAT1, STAT4, STEAP1, STIMATE, STK10, STK16, STMN1, STON1, STXBP1, STXBP2, STYK1, STYXL1, SUSD5, SUSD6, SVEP1, SVIL, SYNDIG1, SYNGR2, SYNGR3, TACC2, TACC3, TAP1, TAP2, TAPBPL, TARBP2, TARP, TBC1D8, TBX21, TBX3, TCEAL2, TCEAL9, TCF25, TCF7, TCF7L1, TCF7L2, TCHH, TCL1A, TDO2, TDP1, TENM1, TENM4, TENT5A, TENT5C, TEP1, TFPI, TGM2, THEM6, THEMIS2, THNSL2, TIGAR, TIMELESS, TIPIN, TJP1, TK1, TLR1, TLR3, TLR8, TMBIM6, TMC6, TMEM115, TMEM131L, TMEM156, TMEM176A, TMEM176B, TMEM260, TMEM39B, TMEM8B, TMOD1, TMSB10, TNFAIP6, TNFAIP8, TNFRSF17, TNFRSF1B, TNFRSF9, TNFSF11, TNFSF15, TNFSF4, TNIK, TNIP3, TNS2, TOB2, TOP1, TOP2A, TOP6BL, TOR3A, TOX, TPD52, TPD52L1, TPRA1, TPX2, TRA, TRAF1, TRAF3, TRAF3IP3, TRAK2, TRANK1, TRAT1, TREML2, TRIM2, TRIM21, TRIM22, TRIM26, TRIM27, TRIP10, TRIP13, TRPC1, TSKU, TSPAN7, TTK, TUBA4A, TUBG1, TUBG2, TUFT1, TUT7, TXK, TYMP, TYMS, TZMP1, UAP1, UBA6, UBASH3A, UBC, UBE2C, UBE2L6, UBE2N, UBE2Z, UCHL1, UCHL3, UCP2, UGGT1, UIMC1, UNC13B, UNC5C, URGCP, UST, VAMP5, VASH2, VASP, VAV1, VGLL4, VIM, VPREB3, VPS33B, VPS37C, VWA5A, WARS1, WASL, WDFY3, WHR1, WNT11, WNT5A, WWC3, WWTR1, XBP1, XCL1, XPO6, XRCC4, YKT6, ZAP70, ZBED2, ZBED4, ZFP37, ZNF177, ZNF185, ZNF195, ZNF24, ZNF3, ZNF35, ZNF557, ZNF609, ZNF671, ZNF80, ZNF804A, ZWINT
Column: 41598_2023_36833_MOESM3_ESM.xls-RA_WGCNA_module_genes-IGHM
Caption: Supplementary Information 3

Paper: PMC10276029
